Paper: PMC12854766
Gene lists read by software from the paper's tables and supplementary files (Rummagene). Names were converted to human gene symbols, whatever the organism studied; row order is not kept.

Column: es5c09326.nxml-1-Wikipathways_gene_symbol
Genes (21): ABHD5, AICDA, AR, CASP3, CYP3A4, ESR1, ESRRA, GMNN, HTT, KMT2A, MITF, MTOR, NFE2L2, NFKB1, NPC1, PKM, PPARG, RAB9A, THRB, TP53, VDR

Column: es5c09326_si_001.xlsx-Table_S1-Table_S1_All_genes_with_one_or_more_associated_HTS_assays_containing_concentration-response_data
Genes (214): ABCB1, ABHD5, ABL1, ACHE, ADAM17, ADRB2, AGTR1, AHR, AICDA, ALDH1A1, ALOX12, ALOX15, ALOX15B, ALPG, ALPI, ALPL, APAF1, APLNR, APOBEC3G, AR, ARNT, ARSA, ATF6, ATG4B, ATM, ATXN2, AURKB, AVPR1B, BLM, BRCA1, CACNA1H, CASP1, CASP3, CASP6, CASP7, CASP9, CBFB, CBX1, CDK5, CDK5R1, CFTR, CLK1, CLK4, CREBBP, CRHBP, CRHR2, CTBP1, CTDSP1, CXCL8, CYP19A1, CYP1A2, CYP2C19, CYP2C9, CYP2D6, CYP3A4, DNMT1, DRD1, DRD3, DUSP3, DYRK1A, EGFR, EIF4G1, ERG, ESR1, ESR2, ESRRA, FASN, FEN1, FGF22, FH, FPR1, GALC, GALK1, GALR3, GAPDH, GBA1, GCK, GCKR, GLA, GLI3, GLP1R, GLS, GMNN, GNAI1, GNAS, GPT2, GSK3A, GSK3B, HDAC9, HIF1A, HKDC1, HLA-B, HNF4A, HPGD, HSP90AA1, HSP90AB1, HSPB1, HTR1A, HTT, IDH1, IFNB1, JAK2, JUN, KAT2A, KCNH2, KEAP1, KLF5, KMT2A, KPNB1, LHCGR, LMNA, MAPK1, MAPK3, MAPT, MBD2, MBNL1, MC4R, MCL1, MDM2, MEN1, MITF, MTOR, NCOA1, NCOA3, NCOR2, NFE2L2, NFKB1, NLRP3, NOD2, NOX1, NPC1, NPY1R, NR0B1, NR1H4, NR1I2, NR1I3, NR2F2, NR3C1, NSD2, OPRD1, OPRM1, P4HB, PABPC1, PGR, PIN1, PKLR, PKM, PLA2G1B, PLIN1, PLK1, PMP22, POLB, POLH, POLI, POLK, PPARA, PPARD, PPARG, PPM1D, PRKACA, PRKN, PSIP1, PSMD14, PTGER2, PTPN11, PTPN22, PTPN5, RAB9A, RACGAP1, RAD52, RAD54L, RAN, RAPGEF3, RARA, RELA, RGS4, RIN1, RIPK2, RORC, RXFP1, RXFP2, RXRA, S1PR1, S1PR4, SLC12A5, SLC5A7, SMAD2, SMAD3, SMPD1, SNCA, STAT1, STAT6, SUMO1, SUMO2, TACC3, TARDBP, TDP1, TDP2, THRB, TLR9, TNF, TP53, TRHR, TSG101, TSHR, UBA1, UBE2N, UBE2V1, USP1, VCP, VDR, WRN, XBP1, YES1
